Gene lists read by software from the paper's tables and supplementary files (Rummagene). Names were converted to human gene symbols, whatever the organism studied; row order is not kept.

Genes (1561): AAK1, AARS1, AASDHPPT, ABAT, ABCA3, ABCC5, ABHD12, ABHD17A, ABI1, ABI2, ABR, ACADVL, ACAP2, ACAP3, ACO2, ACOT7, ACSL3, ACSL6, ACTB, ACTG1, ACTN1, ACTR10, ACTR1B, ACTR2, ACTR3, ACTR3B, ADAM22, ADAR, ADARB1, ADCY1, ADD2, ADGRB2, ADGRL1, ADSS2, AFF1, AFF3, AFG3L2, AGAP3, AGFG1, AGL, AGPAT3, AHCTF1, AHCYL1, AKAP10, AKAP11, AKAP12, AKAP9, AKIRIN1, ALDOC, AMD1, AMPH, ANKRD11, ANKRD12, ANTKMT, ANXA6, ANXA7, AP1S1, AP2A1, AP2A2, AP2B1, AP2M1, AP2S1, AP3B2, AP3D1, AP3S1, APBB1, APC2, API5, APLP1, APLP2, APOE, APP, APPL1, AQP4, ARF1, ARF3, ARF5, ARHGAP5, ARHGDIA, ARHGDIG, ARID4A, ARL3, ARL4C, ARL5A, ARL6IP1, ARL6IP4, ARL6IP5, ARL8A, ARL8B, ARPC1A, ARPC2, ARPC3, ARPC5, ARPP19, ASAH1, ASPH, ASPHD1, ASPNAT, ATAD1, ATCAY, ATG7, ATL1, ATM, ATN1, ATP13A2, ATP1A1, ATP1A2, ATP1A3, ATP1B1, ATP1B3, ATP2A2, ATP2B1, ATP2B2, ATP2B4, ATP5F1A, ATP5F1B, ATP5F1C, ATP5F1D, ATP5F1E, ATP5IF1, ATP5MC1, ATP5MC2, ATP5MC3, ATP5ME, ATP5MF, ATP5MG, ATP5MJ, ATP5MK, ATP5PB, ATP5PF, ATP5PO, ATP6V0A1, ATP6V0B, ATP6V0C, ATP6V0D1, ATP6V0E2, ATP6V1A, ATP6V1B2, ATP6V1C1, ATP6V1D, ATP6V1E1, ATP6V1F, ATP6V1G1, ATP6V1G2, ATP6V1H, ATP9A, ATPAF1, ATXN7L3B, AZIN1, B2M, B3GAT1, B4GALNT4, B4GALT5, B4GALT6, B4GAT1, BAALC, BACE1, BAIAP2, BASP1, BAZ1B, BBLN, BBS7, BCAP29, BCLAF1, BEND6, BLCAP, BLOC1S6, BLTP3B, BMERB1, BMP2K, BMPR2, BNIP3, BNIP3L, BRD4, BRI3, BRK1, BRSK1, BRSK2, BSCL2, BSG, BSN, BTBD8, BTF3, C11orf58, C11orf87, C12orf76, C14orf132, C18orf32, C1QTNF4, C1orf115, C1orf122, C1orf52, C6orf62, C6orf89, CA11, CAB39, CABP1, CACNG8, CACYBP, CADM3, CALM1, CALM2, CALM3, CALR, CALU, CALY, CAMK2A, CAMK2B, CAMK2D, CAMK2G, CAMK2N1, CAMK2N2, CAMK4, CAMKK1, CAMKK2, CAMKV, CAMLG, CAMSAP2, CAND1, CANX, CAP2, CAPRIN1, CAPZA2, CAPZB, CASD1, CBLB, CBX5, CBX6, CCDC136, CCDC186, CCDC6, CCDC85B, CCDC92, CCK, CCM2, CCND2, CCNI, CCSAP, CCT3, CCT4, CD200, CD47, CD59, CD63, CD81, CDC37, CDC40, CDC42, CDC42SE2, CDC50A, CDIP1, CDK5R1, CDK5R2, CDKN2D, CDS2, CELF1, CELF4, CELF5, CELSR2, CEND1, CERT1, CFAP36, CFL1, CHCHD10, CHCHD2, CHD4, CHD5, CHGA, CHGB, CHL1, CHLSN, CHMP3, CHN1, CHURC1, CIAO1, CISD1, CIT, CKAP5, CKB, CLCN3, CLIP3, CLK1, CLPTM1, CLSTN1, CLSTN3, CLTA, CLTB, CLTC, CLU, CLVS2, CMAS, CMIP, CMTM4, CNBP, CNNM1, CNOT6L, CNRIP1, CNST, CNTNAP1, COPB1, COPB2, COPRS, COPS2, COPS4, COPS6, COPS9, COX4I1, COX5A, COX5B, COX6A1, COX6B1, COX6C, COX7A2, COX7A2L, COX7C, COX8A, COXFA4, CPE, CPLX1, CPLX2, CPNE8, CRBN, CREBRF, CREG2, CRMP1, CRYM, CSDE1, CSNK1A1, CSNK1D, CSNK1E, CSRNP3, CST3, CTNNB1, CTSB, CTSD, CTSF, CTXN1, CUL2, CXADR, CXCL14, CXXC5, CYCS, CYFIP2, CYLD, CYP46A1, CYP51A1, CYRIA, CYTH1, DAAM1, DAPK1, DARS1, DBNDD2, DCAF6, DCTN1, DCTN2, DCTN5, DDAH1, DDB1, DDHD2, DDRGK1, DDX1, DDX24, DDX42, DDX5, DDX6, DEAF1, DENR, DGCR2, DGKE, DGKZ, DHCR24, DHX30, DHX36, DHX9, DIRAS1, DIRAS2, DKK3, DMTN, DMXL2, DNAJA1, DNAJB14, DNAJB6, DNAJC13, DNAJC18, DNAJC5, DNAJC7, DNER, DNM1, DNM1L, DPP7, DPP8, DPY19L1, DPYSL2, DRAP1, DSTN, DSTYK, DUT, DYNC1H1, DYNC1LI1, DYNC1LI2, DYNLL1, DYNLL2, DYNLRB1, DZIP3, EDF1, EEF1A1, EEF1A2, EEF1B2, EEF1G, EEF2, EFR3A, EFR3B, EID1, EIF1, EIF1B, EIF2AK2, EIF3A, EIF3K, EIF4A1, EIF4A2, EIF4B, EIF4E, EIF4G2, EIF4H, EIF5, EIF5B, ELAVL2, ELAVL3, ELAVL4, ELMOD1, ELOB, EML2, EML4, ENC1, ENO1, ENO2, ENSA, EPB41L1, EPDR1, EPHA4, EPHB6, EPM2AIP1, EPRS1, EPS15, ERGIC2, ERICH3, ERLEC1, ETNK1, ETS2, FAIM2, FAM131A, FAM13A, FAM168B, FAM169A, FAM171B, FAM217B, FAM219A, FAM3C, FAM81A, FAU, FAXC, FBXL16, FBXO2, FBXO21, FBXO3, FBXO44, FBXO9, FBXW7, FCHO2, FCHSD2, FDPS, FEM1B, FEZ1, FEZ2, FGFR1OP2, FIS1, FKBP1A, FKBP3, FKBP8, FLOT1, FMN1, FNDC3B, FOXN3, FOXP1, FRRS1L, FSTL5, FTH1, FTL, FUBP1, FXYD6, FXYD7, FYRD1, FZD3, G3BP2, GABARAP, GABARAPL1, GABARAPL2, GABBR1, GABBR2, GABRA1, GABRA4, GABRB2, GABRD, GABRG2, GAD1, GAD2, GALNT11, GALNT8, GAP43, GAPDH, GAS7, GCC2, GDA, GDI2, GET1, GFAP, GFOD1, GFPT1, GGNBP2, GHITM, GLG1, GLRB, GLS, GLUL, GMPS, GNAI2, GNAS, GNB1, GNB5, GNG2, GNG3, GOLGA3, GOLGA8B, GOLM1, GOPC, GOT1, GPC1, GPI, GPM6A, GPR155, GPRC5B, GPX4, GRB2, GRIN1, GRIN2B, GRINA, GRK3, GSPT1, GSTA4, GTF2I, GTF3A, GTF3C1, GUCY1A2, GUCY1B1, GUK1, H2AZ1, H3-3A, H3-3B, HABP4, HACD2, HACD3, HAGH, HARS1, HCN1, HDGFL3, HDLBP, HECTD1, HELZ, HIF1A, HINT1, HK1, HLF, HLTF, HMGB1, HMGCR, HMGCS1, HNRNPA1, HNRNPA2B1, HNRNPA3, HNRNPC, HNRNPDL, HNRNPH3, HNRNPK, HNRNPU, HOMER1, HOPX, HP1BP3, HPCA, HPCAL4, HS6ST1, HSBP1, HSP90AA1, HSP90AB1, HSP90B1, HSPA4, HSPA4L, HSPA5, HSPA8, HSPA9, HSPD1, HSPE1, HSPH1, HTR2A, HTRA1, HYCC2, IARS1, IDH3A, IDI1, IGSF8, IL6ST, ILF3, ILRUN, IMMT, INA, INF2, INPP4A, INPP5F, IP6K1, IPCEF1, IPO5, IPO7, IQSEC1, IREB2, IRS2, ISCU, ITFG1, ITGB1BP1, ITM2B, ITM2C, ITPK1, ITPR1, ITPR2, ITSN1, JPH4, JUND, KCNA2, KCNAB2, KCNB1, KCNC1, KCNC2, KCNJ3, KCNJ6, KCNK1, KCNQ2, KCNT1, KCNV1, KHDRBS1, KIAA0232, KIAA0408, KIAA0513, KIAA1549L, KIDINS220, KIF1A, KIF21A, KIF3A, KIF3B, KIF3C, KIF5A, KIF5B, KIF5C, KIFAP3, KIFC2, KLC1, KLC2, KLHDC2, KLHDC3, KLHL2, KLHL42, KLHL5, KNDC1, KPNA4, KPNA6, KPNB1, KRAS, LAMP1, LANCL1, LARP1, LARS1, LDHA, LDHB, LENG8, LGALS1, LINGO1, LMBRD2, LMO3, LMO4, LMTK2, LMTK3, LNPEP, LNPK, LONRF2, LPIN2, LPP, LRP1, LRP11, LRPAP1, LRPPRC, LRRC4B, LRRC8B, LRRN3, LUZP1, LY6E, LY6H, LYNX1, LZTS3, MACROH2A1, MADD, MAL2, MAN1A2, MAP1A, MAP1B, MAP1LC3A, MAP1LC3B, MAP2, MAP2K1, MAP2K2, MAP2K4, MAP4, MAP7D1, MAP9, MAPK1, MAPK6, MAPK8IP2, MAPK8IP3, MAPK9, MAPRE2, MAPRE3, MAPT, MARCKS, MARCKSL1, MAST3, MBNL1, MDH1, MEAF6, MED10, MEF2A, MEF2C, MEF2D, METTL9, MFSD6, MGAT4A, MGAT5, MGLL, MGST3, MIA3, MICOS10, MICU3, MIF, MIGA1, MKNK1, MLF2, MLLT11, MOAP1, MORF4L1, MOSMO, MPC1, MPC2, MPPED1, MPRIP, MRAS, MRFAP1, MRPL19, MRPL33, MRPL41, MRPS21, MRTFB, MSL1, MT3, MTCH1, MTCL3, MTDH, MTMR9, MTPN, MTSS1, MTURN, MYCBP2, MYH10, MYH9, MYL12B, MYL6, MYL6B, MYO5A, MZT2B, NAA38, NACA, NAP1L1, NAP1L4, NAP1L5, NAPA, NAPB, NAPG, NARS1, NBL1, NCALD, NCAN, NCDN, NCEH1, NCKAP1, NCOA3, NCOA7, NCS1, NDEL1, NDFIP1, NDFIP2, NDRG2, NDRG3, NDRG4, NDUFA10, NDUFA11, NDUFA12, NDUFA13, NDUFA3, NDUFA5, NDUFAB1, NDUFB1, NDUFB10, NDUFB2, NDUFB4, NDUFB5, NDUFB7, NDUFB8, NDUFC1, NDUFC2, NDUFS1, NDUFS2, NDUFS5, NDUFS7, NDUFV1, NDUFV2, NDUFV3, NECAB1, NEDD8, NEFL, NEFM, NELL2, NEMF, NETO2, NFE2L1, NFE2L2, NFIC, NFIX, NGEF, NGRN, NICOL1, NIPA1, NIPAL3, NISCH, NME2, NMNAT2, NMT1, NPDC1, NPEPPS, NPM1, NPTN, NPTX1, NPTXR, NR1D2, NR2F1, NRCAM, NREP, NRGN, NRIP1, NRIP3, NRN1, NRSN1, NRXN2, NSF, NSG2, NSMF, NTRK2, NUAK1, NUCKS1, NUCLEOLIN, NUDC, NUDCD3, NUDT3, NUDT4, OAT, OAZ1, OCIAD1, OGA, OGFRL1, OLFM1, OLFM2, OMG, OPA1, OPTN, OXCT1, P4HTM, PABPC1, PACSIN1, PAFAH1B1, PAFAH1B2, PAG1, PAIP2, PAK1, PAK2, PALM, PAM, PANK3, PARK7, PARP1, PARP8, PCBP2, PCDH10, PCDH17, PCLO, PCMT1, PCNP, PCP4, PCSK1, PDCD5, PDCD6, PDE2A, PDE4DIP, PDIA3, PDIA6, PDP1, PDS5B, PDXK, PDXP, PEA15, PEAK1, PEBP1, PEG3, PFDN1, PFDN2, PFDN5, PFKFB3, PFKL, PFKP, PFN2, PGAM1, PGAP1, PGBD5, PGM2L1, PGP, PHF20, PHYHIP, PHYHIPL, PI4KA, PIAS1, PID1, PIK3R1, PIN1, PINK1, PIP4K2B, PITHD1, PITPNA, PITPNB, PJA2, PKD1, PKIA, PKM, PLD3, PLEC, PLEKHB2, PLEKHM2, PLK2, PLPPR4, PLPPR5, PNKD, PNMA1, PNMA2, PNMA8A, PNMA8B, PNPLA8, PODXL2, POLR2B, POLR3A, POMP, PPA1, PPDPF, PPIA, PPIG, PPM1A, PPM1K, PPME1, PPP1CB, PPP1R7, PPP2CA, PPP2CB, PPP2R1A, PPP2R5E, PPP3CA, PPP3CB, PPP3R1, PRDM2, PRDX1, PRDX2, PRDX5, PREPL, PRKACB, PRKAR1A, PRKAR1B, PRKAR2B, PRKCB, PRKCZ, PRKDC, PRNP, PRPF38B, PRPF8, PRRC2B, PRRC2C, PRRT2, PRXL2A, PSAP, PSD, PSD3, PSIP1, PSMA1, PSMA6, PSMA7, PSMB1, PSMB7, PSMC1, PSMC5, PSMC6, PSMD1, PSMD11, PSMD12, PSMD8, PTGDS, PTGES3, PTK2B, PTMA, PTMS, PTP4A2, PTPN11, PTPN5, PTPRA, PTPRF, PTPRN, PTPRS, PTS, PUM1, PURA, PURG, PYGB, RAB10, RAB11A, RAB11FIP2, RAB11FIP4, RAB14, RAB18, RAB1A, RAB2A, RAB3A, RAB3C, RAB40B, RAB40C, RAB4A, RAB5A, RAB6A, RAB6B, RABAC1, RABL6, RAC1, RACK1, RAD21, RAD23B, RAN, RANBP2, RANGAP1, RAP1B, RAP1GAP, RAP2A, RAPGEF1, RASA2, RASGRF1, RB1CC1, RBM39, RBMS1, RBX1, RCAN2, RCN2, RDH11, REEP1, REEP2, REEP5, RETREG2, REX1BD, RGL1, RGS4, RGS7BP, RHBDD2, RHEB, RHOA, RHOB, RIMS3, RIPOR2, RNASEK, RNF10, RNF11, RNF145, RNF149, RNF157, RNF187, RNF19A, RNF213, RNMT, RNPS1, ROCK2, ROGDI, RORB, RPAIN, RPH3A, RPL10A, RPL11, RPL12, RPL13, RPL13A, RPL14, RPL15, RPL17, RPL18, RPL18A, RPL19, RPL21, RPL22, RPL23, RPL23A, RPL24, RPL26, RPL27, RPL27A, RPL28, RPL29, RPL3, RPL30, RPL31, RPL32, RPL34, RPL35, RPL35A, RPL36, RPL36AL, RPL37, RPL37A, RPL38, RPL4, RPL41, RPL5, RPL6, RPL7, RPL7A, RPL7L1, RPL8, RPL9, RPLP1, RPLP2, RPS11, RPS12, RPS13, RPS14, RPS15, RPS15A, RPS16, RPS18, RPS19, RPS2, RPS21, RPS23, RPS24, RPS25, RPS26, RPS27, RPS27A, RPS28, RPS29, RPS3, RPS3A, RPS5, RPS6, RPS7, RPS8, RPS9, RPSA, RSRC2, RSRP1, RTF1, RTN1, RTN3, RTN4, RUNDC3A, SACM1L, SACS, SAMD8, SAP18, SARAF, SATB1, SBNO1, SCAF11, SCAMP1, SCAMP5, SCARB2, SCG2, SCG3, SCG5, SCN1A, SCN1B, SCN2A, SCN2B, SCN3B, SCN8A, SCOC, SCP2, SCRN1, SDHA, SDHC, SEC11C, SEC14L1, SEC23A, SEC62, SEL1L, SELENOF, SELENOH, SELENOI, SELENOT, SELENOW, SEPTIN11, SEPTIN3, SEPTIN7, SEPTIN8, SEPTIN9, SERBP1, SERF2, SERINC1, SERINC3, SERP2, SERPINE2, SERPINI1, SESN1, SESN3, SET, SETX, SEZ6L2, SF3B1, SF3B2, SFMBT2, SGTB, SH3BP5, SH3GL2, SH3GLB2, SHOC2, SIN3B, SIRPA, SKAP2, SKIL, SKP1, SLC12A5, SLC17A7, SLC1A3, SLC22A17, SLC25A3, SLC25A4, SLC25A46, SLC2A13, SLC32A1, SLC38A1, SLC38A2, SLC38A6, SLC39A10, SLC4A7, SLC4A8, SLC60A1, SLC6A1, SLC6A17, SLC7A14, SLC8A2, SLC9A9, SLIRP, SLIT1, SLITRK5, SLK, SMAP2, SMARCA4, SMARCA5, SMCHD1, SMIM14, SMIM7, SNAP25, SNCA, SNCB, SNCG, SNN, SNRK, SNRPN, SNU13, SNX10, SNX2, SNX27, SNX3, SNX6, SOD1, SOD2, SON, SORL1, SPARCL1, SPCS1, SPCS2, SPCS3, SPINT2, SPOCK2, SPP1, SPRED1, SPTAN1, SPTBN1, SQSTM1, SRI, SRP14, SRP9, SRRM2, SRSF2, SRSF3, SSB, SSBP1, SSBP4, SSR1, SST, SSU72, SSX2IP, ST13, ST8SIA3, STARD13, STAT3, STIM1, STK25, STK4, STMN1, STMN2, STMN3, STMN4, STRAP, STUB1, STX1A, STX1B, STX7, STXBP1, SUB1, SUCLA2, SUDS3, SUGP2, SUGT1, SULT4A1, SUMO1, SUMO2, SUPT16H, SV2A, SV2B, SVOP, SYN2, SYNGAP1, SYNGR1, SYNGR3, SYNJ1, SYNPR, SYT1, SYT11, SYT13, SYT4, SYT7, TAC1, TAGLN3, TAOK1, TAX1BP1, TBC1D9, TBCA, TBCB, TCAF1, TCEA2, TCERG1, TCF25, TECR, TERF2IP, TESPA1, TGOLN2, THRA, THY1, TIMP2, TIPRL, TKT, TLE5, TM2D3, TM9SF2, TM9SF3, TM9SF4, TMA7, TMBIM6, TMED10, TMEFF1, TMEM106B, TMEM130, TMEM132A, TMEM14A, TMEM150C, TMEM160, TMEM178A, TMEM205, TMEM230, TMEM245, TMEM38A, TMEM50A, TMEM59, TMEM59L, TMEM63B, TMEM65, TMOD2, TMSB10, TMX2, TMX3, TMX4, TNPO2, TOLLIP, TOMM20, TOMM7, TOMM70, TOP2B, TPD52, TPGS2, TPI1, TPM1, TPM3, TPPP, TPR, TPRG1L, TPT1, TRA2B, TRAPPC5, TRAPPC6B, TRHDE, TRIM23, TRIM37, TSC22D1, TSNAX, TSPAN13, TSPAN3, TSPOAP1, TSPYL1, TSPYL4, TTBK2, TTC3, TTC9B, TTYH1, TUBA1A, TUBA1B, TUBA4A, TUBB, TUBB2A, TUBB3, TUBB4A, TUBB4B, TUBGCP2, TUSC3, TXN, TXNL1, TXNL4A, TYRO3, UBA2, UBA52, UBB, UBC, UBE2B, UBE2D2, UBE2E3, UBE2K, UBE2L3, UBE2M, UBE2N, UBE2QL1, UBE2V1, UBE2V2, UBE2W, UBE2Z, UBE4A, UBL3, UBL5, UBQLN1, UCHL1, UGP2, UHMK1, UNC13A, UPF2, UQCR10, UQCR11, UQCRB, UQCRC1, UQCRC2, UQCRFS1, UQCRH, UROS, USP14, USP15, USP22, USP46, USP7, UTRN, VAMP2, VAPA, VAPB, VCP, VDAC1, VDAC2, VDAC3, VGF, VKORC1L1, VMP1, VOPP1, VPS28, VPS29, VPS35, VSNL1, VSTM2A, VSTM2L, VXN, WASF1, WASF2, WASF3, WASHC4, WASL, WBP2, WDR26, WDR47, WIPF2, WIPI2, WSB2, WWP1, XRCC5, XRCC6, YARS1, YIPF4, YPEL3, YWHAB, YWHAE, YWHAG, YWHAH, YWHAQ, YWHAZ, YY1, ZBTB18, ZBTB38, ZBTB4, ZBTB7A, ZC3H15, ZCCHC17, ZDHHC17, ZER1, ZFAND5, ZFHX3, ZHX1, ZMAT3, ZMIZ1, ZNF106, ZNF25, ZNF365, ZNF428, ZNF483, ZNF706, ZRANB1, ZSCAN18, ZYG11B
Column: media-2.xlsx-Clusters-Filtered-Marker_genes_identified_for_each_cluster
Caption: clusters with a previously published human PFC data set21 as a reference (Fig 1c, **Table S2**)

Genes (30): ACTG1, ATP6V0C, CALM1, CALM2, CALM3, CCK, CKB, COXFA4, DYNLL1, FTH1, GAPDH, HES4, HINT1, HSP90AA1, HSPA8, IFI6, NRGN, PEBP1, RAB3A, RGS4, RPS27A, SCG5, STMN1, THY1, TMSB10, TUBA1A, TUBB2A, TUBB3, VAMP2, YWHAH
Column: media-6.xlsx-Sheet1-gene_name
Caption: 30 genes down-regulated in aging were commonly downregulated across multiple types of brain cells (**Table S6**)

Paper: PMC10659272
